Gene lists read by software from the paper's tables and supplementary files (Rummagene). Names were converted to human gene symbols, whatever the organism studied; row order is not kept.

Genes (5): KDM1A EZH2 DNMT3A HDAC9 DOT1L
Column: fonc-08-00041.nxml--Epigenetic_target
Caption: require the identification of specific silenced TSG or activated oncogenes for targeted therapeutics (Figure **2**)  Current status of select pharmacological agents targeting epigenetic regulatorsDNMT3AHDACBETIDH1/IDH2EZH2DOT1LLSD1MLL–Menin

Paper: PMC5829038
